Paper: PMC11367671
Source: Rummagene, which extracts columns of genes from supplementary tables. Genes are given as human symbols even where the study used another organism, and not in the table's order.

Column: tkae033.nxml-Table_1-Gene
Genes (5): CCL2, GAPDH, IL6, MT-CO2, NLRP3
